Source: Rummagene, which extracts columns of genes from supplementary tables. Genes are given as human symbols even where the study used another organism, and not in the table's order.

Genes (43): HOPX KLRD1 CD160 IL2RB GSTP1 LAT2 CD7 CD63 CXXC5 MATK FGR IGFBP2 XCL2 XCL1 MAPK1 CEBPD ITGAX TMIGD2 NCR3 KRT86 TXK IRF8 B3GNT7 KLRC1 KRT81 GNPTAB GNLY WIPF3 SH2D1B ADGRG3 CLIC3 KLRF1 CD9 CLNK FCER1G SRGAP3 TYROBP MCTP2 KLRC2 NCAM1 ANTKMT KIR2DL4 CD300A
Column: noaf113_suppl_supplementary_tables_s1-s5.xlsx-S3-Unnamed_31

Genes (30): IGFBP7 NFIL3 KIR3DL1 MLC1 PTGDS MYOM2 FCGR3A AKR1C3 C1orf21 FGFBP2 RAMP1 CXCR2 PTPN12 ADGRG1 KIR2DL3 PLAC8 PRF1 CMC1 MTSS1 FEZ1 GZMB SPON2 EFHD2 TTC38 PRSS23 PLEK SYNGR1 S1PR5 ZEB2 CX3CR1
Column: noaf113_suppl_supplementary_tables_s1-s5.xlsx-S3-Unnamed_32

Genes (37): IFITM1 IFIT2 MX1 MX2 CD38 GBP1 IFIH1 IFITM2 IFITM3 IFIT3 IFIT1 IFI44L ISG15 HERC5 C1orf56 MT2A PLSCR1 CMPK2 CHI3L2 SLFN5 IFI6 GBP5 HELZ2 OAS1 NT5C3A SAMD9 SAMD9L TNFSF10 STAT1 RSAD2 IFI27 APOL6 CXCL10 EPSTI1 XAF1 OASL PARP14
Column: noaf113_suppl_supplementary_tables_s1-s5.xlsx-S3-Unnamed_33

Genes (15): LTB NCOR2 CD3D ACTB GIMAP4 TMSB4X SIT1 CD2 LGALS1 S100A4 PLCG2 RPS27 IL32 GIMAP7 B2M
Column: noaf113_suppl_supplementary_tables_s1-s5.xlsx-S3-Unnamed_34

Genes (29): NRCAM CLU EGR1 C1QC CSPG5 SLC1A2 ZFP36L1 DUSP6 CRYAB DTNA IRF2BPL PTN IER3 ADAMTS1 KLF9 CXCL8 CCL3L3 ID1 RHOB SGK1 FABP7 ADAM28 DYNLL2 LILRB1 SERPINE1 EGR2 GAP43 GFAP MT3
Column: noaf113_suppl_supplementary_tables_s1-s5.xlsx-S3-Unnamed_35

Genes (50): TNFAIP3 USP36 NR4A3 SLC2A3 TCF7 JUN KLF6 CH25H SOCS3 CEBPB SH2D2A IRF1 IL7R CCR7 TSC22D3 ZFP36 NR4A2 AREG TGFB1 S1PR1 ZFP36L2 ENC1 FTH1 TSHZ2 NFKB1 DUSP4 NR4A1 RGCC JUNB SELL SYTL3 CD55 FAM177A1 MYC TIPARP FOS PIK3R1 IER2 CITED2 TNFSF9 CREM GADD45B ATF3 SOCS1 DUSP2 ZNF331 MAFF NFKBIA FOSB BTG1
Column: noaf113_suppl_supplementary_tables_s1-s5.xlsx-S3-Unnamed_36

Genes (27): DNAJC1 HSPB1 FKBP4 ZFAND2A PPP3CC ERN1 HSPA1A HSPD1 HSPE1 CHORDC1 HSP90AA1 SLC4A7 CDC42EP3 HSPA1B KIF13B TNFSF14 HSPH1 TXNIP SERPINH1 SLC5A3 BCL2L11 BAG3 HSPA6 HSP90AB1 DNAJB1 LDLR ATG2A
Column: noaf113_suppl_supplementary_tables_s1-s5.xlsx-S3-Unnamed_37

Genes (39): TNFRSF9 TNFRSF18 IL33R BEX3 ARID5B PTGIR IL1R2 ENTPD1 SOX4 CD177 CUL9 MAGEH1 PIM3 ID3 ITM2A MAF LAYN CTSC LTA BATF IL2RA HPGD BIRC3 TNFRSF4 UCP2 LAIR2 RTKN2 FOXP3 CCNG2 IKZF2 CTLA4 TIGIT TBC1D4 MAST4 PHLDA1 ZC2HC1A PRDM1 GADD45A GADD45G
Column: noaf113_suppl_supplementary_tables_s1-s5.xlsx-S3-Unnamed_38

Genes (22): CAPG RPS4Y1 ADAM19 RORA ANXA1 TIMP1 IL4I1 TOB1 HNRNPH1 ANKRD28 KLRB1 RGS16 ICAM2 TRADD AQP3 CD40LG ID2 TAGLN2 C1orf162 UBB CCL20 CCR6
Column: noaf113_suppl_supplementary_tables_s1-s5.xlsx-S3-Unnamed_39

Genes (48): HLA-DRB5 LYZ AQP4 CXCL3 MT-CO3 MT-ATP6 MT-CYB FCER1G BCAN SRGN PAQR6 SOX2 EGR1 MS4A7 CCL4 RGS1 AIF1 MT-CO1 MT-CO2 C1QB TYROBP MT-ND1 S100B CKB SPP1 GFAP KLF2 CD74 HLA-DPB1 HLA-DRA S100A9 C1QC MT-ND3 KCTD12 CCL4L2 HLA-DPA1 SOX9 APOC1 FABP7 MT-ND4 PMP2 HBA1 MT-ND2 HBA2 IER3 MAFB CD69 C1QA
Column: noaf113_suppl_supplementary_tables_s1-s5.xlsx-S3-Vascular_cells

Genes (27): CHI3L1 ACAP3 GPNMB IGFBP6 CXCL14 C16orf89 CHI3L2 AGT CDO1 HBB RASD1 CLU COL8A1 PALM ADI1 FTL MDK TSPAN8 FABP5 S100A10 BEX1 PTGDS SFRP4 EMX2 CRYAB CTSK UCHL1
Column: noaf113_suppl_supplementary_tables_s1-s5.xlsx-S3-Unnamed_41

Genes (19): SLCO2B1 IFNGR1 TNFSF10 ICAM2 MAOA SLC16A1 ABCB1 SLC3A2 USP53 PON2 PTPRB NOSTRIN BST2 CAVIN2 ATP10A STXBP6 CMTM8 LSR ABCG2
Column: noaf113_suppl_supplementary_tables_s1-s5.xlsx-S3-Unnamed_42

Genes (50): HECW2 CD93 ADGRL4 TBX3 CD34 ACE TNFRSF4 LRATD1 EGFL7 DLL4 KDR HSPG2 MSMP KCNE3 A2M SLC1A4 INHBB EFR3B SOX18 CDH2 KCNJ2 APCDD1 CXCR4 APOLD1 CX3CL1 INSR CRIM1 ADGRL2 FOSL2 CALCRL STC1 BCL6B CDH5 PODXL ESM1 PIM3 HTRA1 VWA1 APLN ACKR3 FLT1 GJA1 SLC45A4 IGFBP1 SEMA3F SLC4A7 PLXND1 ADGRF5 PLVAP PECAM1
Column: noaf113_suppl_supplementary_tables_s1-s5.xlsx-S3-Unnamed_43

Genes (24): TP53I11 AFDN QPCT SLC7A11 CLEC14A ANGPT2 NRP2 ANGPTL2 CCN2 ITIH5 LXN DUSP6 ERG TM4SF18 YBX3 CA2 ENG SAT1 ADM TM4SF1 VWF IVNS1ABP ITGA8 ECSCR
Column: noaf113_suppl_supplementary_tables_s1-s5.xlsx-S3-Unnamed_44

Genes (16): CDK1 UBE2S CCNB1 TOP2A STMN1 PTTG1 RRM2 CENPF KIF20B PCLAF HMGB2 TUBB TUBA1C H4C3 TYMS CKAP2
Column: noaf113_suppl_supplementary_tables_s1-s5.xlsx-S3-Unnamed_45

Genes (46): MAP3K7CL SPRY1 CRIP1 NUDT4 HSPA1B CALD1 NOTCH3 CAMK2N1 RGS5 MMP9 TIMP1 PHLDA2 GADD45G COX4I2 APOE ACTA2 COL5A2 ADAMTS18 C11orf96 COL4A1 JUN COXFA4L2 SPATS2L PLAC9 ISG15 SDC2 SEPTIN4 PTN ADIRF NBL1 NR2F2 MYL9 NODAL HSPA6 HSPA1A PLCG2 MYH11 THY1 ACTG2 NEXN CD36 IBSP HIGD1B IGFBP7 TPM2 TAGLN
Column: noaf113_suppl_supplementary_tables_s1-s5.xlsx-S3-Unnamed_46

Genes (22): CCDC102B NR2F1 OLFML2A S1PR3 OLFML3 CDH6 PDGFRB F3 ABCC9 C1QTNF1 PLXDC1 GJC1 FARP1 FRZB FGF1 CEBPD GRM3 CPE ATP1A2 GUCY1B1 CADM1 SLC38A11
Column: noaf113_suppl_supplementary_tables_s1-s5.xlsx-S3-Unnamed_47

Genes (38): PRSS23 PCOLCE S100A4 COL1A1 CCDC80 S100A6 TGFBI COL3A1 LUM C12orf75 COL5A1 EMILIN1 COL6A2 SERPINF1 MMP11 FN1 COL6A3 CAV1 TNFAIP6 NNMT COL12A1 COL6A1 MMP14 VEGFA ASPN TWIST1 POSTN LOX MXRA5 TNC COL1A2 CD44 LRRC17 PTX3 INHBA AEBP1 LOXL2 TIMP2
Column: noaf113_suppl_supplementary_tables_s1-s5.xlsx-S3-Unnamed_48

Genes (43): PRELP SGK1 DCN LAMA2 CCN1 RARRES2 C1R IFITM1 CXCL2 C7 TNFAIP3 COLEC12 FOSB KPNA2 GLUL CTHRC1 BAG3 ZFP36 PLK2 NR4A2 NR4A1 ATF3 TXNIP HSPA5 MGP C1S CALU SERPING1 CD248 SCD5 CFH DUSP1 CYP1B1 SLC2A3 BHLHE40 GEM NFKBIZ ELN APOD EMP1 TIMP3 FOS CLDN11
Column: noaf113_suppl_supplementary_tables_s1-s5.xlsx-S3-Unnamed_49

Genes (99): C1QC BCAN MDK ITGB2 C1QB TUBB2A TUBB2B PTN APOE APOC1 GPX1 MAP1B CD14 CCL3 CALD1 SOX4 SCRG1 SPARCL1 IGFBP2 MS4A6A CKB ALOX5AP HLA-DRB1 GAPDH B2M ARHGDIB HLA-DQA1 CLU HLA-DPB1 S100A4 CD74 NOVA1 FCGR3A SEC61G VAMP8 PCSK1N MARCKSL1 LAPTM5 SAT1 FABP7 VIM TCF4 HCST IER3 HLA-DQB1 C1QA CORO1A C3 RGS1 MS4A7 GAP43 BAALC S100B SRGN TYROBP FTL CCT6A NPC2 PTPRZ1 AIF1 RAMP1 TSC22D1 CRYAB RNASET2 CDK4 EGFR GFAP HLA-E TMSB4X DUSP1 HLA-DPA1 RBP1 NIPSNAP2 SPP1 FXYD6 GPM6B CHCHD2 CNN3 TUBA1A DBI CTSB PMP2 GPM6A MT3 CYBA METRN PTPRC FCER1G MT2A IGFBP5 CPE HLA-DRA HLA-DMA S100A11 MT1X CXCR4 CST3 CCL4 TREM2
Column: noaf113_suppl_supplementary_tables_s1-s5.xlsx-S4-Unnamed_6

Genes (271): ANGPT2 IFI27 LCK RAC2 APLP1 NOVA1 AMER2 LARP6 FCGBP TPM2 ESAM ITGB1 GPM6A LSP1 HES6 COL4A1 S100A16 RNASE1 TUBB2B SRGN SPARCL1 SCD5 CNN3 CD52 GPX1 IGFBP3 COXFA4L2 PLAAT4 CD3G PLAAT3 PTPRC TAGLN ALOX5AP MAP2 COL6A1 SOX11 TIMP1 GPM6B IL32 RGS1 CA2 GNG11 IFITM1 PPP1R14A FABP7 HLA-DMA PFN2 GSN H4C3 HLA-DRB1 ZFP36L2 CXCL8 MYL12A LYZ VWF PTPRCAP BTG1 RBP1 ID3 THY1 NNAT A2M GZMA CST3 CST7 IFITM3 TYROBP MAG SLC44A1 LTB CCN1 CCL4L2 VEGFA AKAP12 CCN2 TF MOBP LHPP RGS5 VSIG4 FEZ1 NRN1 PTGDS APOLD1 CLDN5 C1QA IFITM2 SERPINH1 ITGA1 CCL3 OLIG1 SPARC ACTA2 CLDN11 SOX4 C1QB CD7 COL1A1 C1QC STMN2 CD68 S100A9 OLIG2 COL18A1 MBP ITM2A CTSW CLU ENPP2 HAMP TUBA1B RNASET2 FN1 CLDND1 TCF4 ANLN CORO1A MT1X LGALS3 SH3BGRL3 TUBA1A FCGR3A ERMN TSPAN31 SCRG1 PLEKHB1 MLLT11 CD14 BGN UCHL1 EPAS1 MT1E S100A8 HLA-C TPM4 GAPDH ATP1B1 HOPX S100A1 COL1A2 DLL3 UACA CYBA NFIB EGFR DUSP2 MGP CD48 ARHGDIB GFAP APOE FXYD6 IL1B TXNIP HLA-DRA IL7R NMB CCL5 AQP4 VIM KLRB1 MARCHF9 HIGD1B HLA-DQB1 FTL SCD CD2 CCL3L3 APOC1 CNP DUSP1 PLP1 DBI NKX6-2 APOD CD69 FCER1G AIF1 CD74 C3 STMN4 SAT1 CXCR4 OS9 MOG MT-ATP8 TSC22D3 PTN NIPSNAP2 COL3A1 GZMH PMP2 CHI3L1 PCSK1N MT2A HLA-DRB5 MARCKSL1 PIP4K2A FSTL1 SEC61G CCT6A CKB S100B IGFBP2 IGFBP7 SPP1 MMP9 IER3 S100A4 MS4A6A KLK6 CD8A SEPTIN4 TUBB MYL9 S100A11 MCAM VOPP1 MT3 NCOR2 NID1 BCAN ISG20 CRYAB GPRC5B TREM2 HCST HLA-B CRIP1 TSFM SLAIN1 PLLP CALD1 TMEM144 IGFBP4 NPC2 CD3E B2M TPM1 CTSB ABCA2 CDK4 TUBB2A CCL4 SELENOP CD3D DCN HLA-DPA1 BEX1 EFHD1 CPE TUBB4A COL4A2 CHCHD2 GAP43 LAPTM5 RAMP1 GZMK MS4A7 NKG7 CNDP1 PTPRZ1 STMN1 CAMK2N1 HLA-DPB1 QDPR IGFBP5 MAP1B EDIL3 S100A6 HILPDA
Column: noaf113_suppl_supplementary_tables_s1-s5.xlsx-S4-Unnamed_13

Genes (623): TYROBP NDRG4 DTNA PIP4K2A PDGFRB THY1 GSN S100A9 CLDN11 METRN PDGFRA OLIG2 RCAN2 MEST PTTG1 DEPP1 BANK1 RGS13 TUBA1A CPVL IL2RB IFITM3 HSPA5 MAL CA2 HLA-DQA2 CCL3 COXFA4L2 FCGR1A HOPX CFD HMOX1 SPINK8 DUSP1 C3 FCMR DNER FCRLA PFN2 PLAUR CD79B MS4A2 TIMP1 ALOX5AP NID1 DUSP2 ADGRV1 LAMA4 C1QA SGK1 GRAMD2B MDK TUBB4A EDN1 KIT EGFR RNASET2 SLC38A5 ID3 MYL12A ITGB1 POU2F2 DKK3 RNASE1 CCND2 APOE PMP22 CX3CR1 FCGBP PCOLCE FCGR2B BACE2 OMG PLAC8 CALB2 CD3D PMP2 SOX4 S100A8 IFITM1 SLC2A1 ENPP2 FABP7 COL18A1 CAVIN2 MMP9 LYZ RGS2 HLA-B CDK4 ANGPTL4 CRIP1 CD163 MT-ATP8 TAGLN3 EDIL3 NRN1 MOBP RNASE6 H4C3 ADGRF5 HLA-DMA SOD2 GPR17 IFITM2 NDRG1 TUBA4A C1QC APOLD1 CMC1 FEZ1 G0S2 TPD52L1 KLF6 SLC44A1 GRIA2 VWA5A LGALS1 LIMD2 SLAMF7 KLF2 GMPR RGCC IGFBP3 PPP1R14A NCF1 IRF8 COXFA4L3 HSPB1 LSP1 TUBB2A TNFRSF13C PRF1 CD3G STC1 OLIG1 CNTNAP2 BEX1 MCAM CNTN2 TNC EVI2A HLA-DPB1 TF NOVA1 GPRC5B CD7 XCL1 ALDOC PTPN6 ETNPPL DERL3 NPC2 CCL5 NMB DBI MEGF11 SLC35F1 TYMP RPH3A CHCHD2 ATP1B1 HVCN1 MT3 CYFIP2 B2M SUMF2 PLAAT3 EGFL7 GZMA PLD4 STMN2 GPR37L1 CST3 ATCAY XBP1 COL4A1 PECAM1 HLA-C SPINT2 OLR1 POU2AF1 TUBA1B TREM2 ZNF683 HPGD HCST HSPD1 MGP SCD CPA3 HIGD1B ABCG2 GPR34 CNN3 GPX1 ACAP1 MT1E SLC22A17 HMGN2 GADD45A CFL2 SCRG1 SERPINA3 FN1 SELENOM TPM2 COL6A2 HLA-DRA GPM6B AREG AKAP12 CH25H TGFBI FSTL1 CLDND1 SLC45A3 S100A1 SERPINE2 GPNMB IGFBP2 LST1 SPARCL1 KIF1A SELENOP IL7R COL3A1 GPM6A JAML CCK ID4 SEC61G GATA2 STMN4 CCL2 SYNPR TSC22D1 SNAP25 MOG NDRG2 CEBPB RELN TPSAB1 ZNF462 TMIGD3 SOX11 IGFBP5 MAG EREG NCOR2 VWF TM4SF1 TXNIP RAC2 SLAIN1 ID1 AIF1 COMMD3 HSPG2 BTK WIF1 PLIN2 BHLHE40 KLRB1 NFIB CORO1A NES CLU JCHAIN SERPINH1 IL32 CD247 TPM1 CXCR4 TCIM CD8A CD69 GAD2 CXCL3 CXCL8 TSC22D4 COL6A1 CTSD S100A4 GAP43 IRF7 RGS1 APLP1 UCP2 AGT LCK HPGDS MT1X H2AZ1 GNLY LY6E CST7 GZMB BLK MGST1 HIP1R VSIG4 GNG11 NTRK2 CD2 APOD DCN ACSL4 CAMK2B ADM BCAN CAMK2N1 CD8B HLA-DRB5 FXYD6 LHFPL3 SAT1 HLA-DQB1 LAPTM5 F3 ITGA1 TPSB2 TSPAN7 PIM2 SULF2 EFHD1 TNFAIP8 GAD1 SVIP SPIB PLAAT4 MGLL SLC1A2 CLEC10A VOPP1 TENT5C BTG1 S100A12 MARCKSL1 S100A11 MS4A6A ATP1B2 CD3E SH3BGRL3 AHCYL1 SYNGR3 CD9 BAALC MZB1 SCD5 HTRA1 PLP1 APLN ARHGDIB SPARC KRT81 RTN1 AMER2 A2M IL33R CD93 BGN SRGN SEPTIN4 GJA1 HBA2 NRCAM CTSH HLA-DRB1 MYL9 TUBB CHL1 IFI27 GZMH TMEM144 ENG PLLP ICAM3 GAPDH CRYAB TNFRSF18 IL1B CSRP1 LGALS3 GZMK MAOB VEGFA FAM107A COL1A1 CNDP1 IL2RG BIRC3 ALOX5 GJB6 TSC22D3 MEF2C TTYH1 ISG15 FAIM2 CLEC2B SDC3 CD83 CD38 SLC1A3 CA10 ERMN NKAIN4 CCN2 CYTIP TMIGD2 TOP2A CD1C SCN2A TMEM130 MDM2 MFSD2A ESAM PTGDS ALDH1A1 HES6 CLDN5 TCF4 THBS1 MAP2 FRZB INSR APOBEC3G MNDA HAMP COL4A2 NOTCH3 RAMP2 CD14 NAMPT FTL CAV1 CNP TSFM FCER1G ETV1 CCN1 CD52 ANXA1 FLT1 RGS5 ACTA2 LHPP FGL2 TUBB2B RBP1 CD79A SPOCK1 FCRL5 C12orf75 TAGLN XCL2 VIM FCN1 ITM2A ADGRL4 C1orf162 FCER1A VAMP8 ISG20 LAT C1orf54 DPP6 SERPINA1 GATM FXYD5 CSRP2 ENO2 SCG3 PLEKHB1 PCSK1N MS4A7 TSPYL2 SCG2 TNR CD82 IGFBP4 CAPG GPR183 EVI2B QDPR TPM4 RGS10 DLL3 CSF1R APOC1 CXCL2 HERPUD1 CCT6A GRAP2 NAP1L3 KRT86 CCL4L2 UACA HILPDA CD37 ARHGAP24 PDLIM1 OCIAD2 SAMHD1 ANGPT2 GLUL SYT1 PDZD2 SLC25A18 HMGB2 HLA-DQA1 LUM SERPINF1 MS4A1 FTH1 CCL3L3 AQP4 CTSB S100A16 CSPG4 COL1A2 BCL2A1 PHYHIPL SPP1 SAMSN1 HLA-DPA1 GFAP IGFBP7 MSMO1 VCAN PODXL LILRB4 FOXP1 EPN2 EFEMP1 SLC7A5 CKB LTB NNAT HDC ITM2C CLDN10 TTLL7 RHEX KLRD1 PLXDC1 GPSM3 PTN GZMM ABCA2 MARCHF9 HBB CXCL14 PTPRZ1 SNX22 PSAP CD48 MT2A FCGR3A TIMP3 NIPSNAP2 CD74 SCG5 OLFM1 CTSW LTC4S MTSS1 ARL6IP1 SELL MAP1A ATP1A2 MATK SLC6A1 CTSS CALD1 NHERF2 TNFRSF13B OS9 PLPP3 RAMP1 UCHL1 RIPOR2 SEMA5A S100A10 NCAM1 S100B CTSZ IER3 MBP COL5A2 MAP1B SLC18A2 PCLO NKX6-2 PTPRC NKG7 C11orf96 CD68 CD24 CYBA S100A6 CD27 MT1M KLRC1 STMN1 ZFP36L2 CPE CCL4 CHI3L1 C1QB CENPF SMOC1 TSPAN31 EPAS1 MLLT11 LARP6 COTL1 NNMT ANLN PTPRCAP CLIC3 GADD45G KLK6
Column: noaf113_suppl_supplementary_tables_s1-s5.xlsx-S4-Unnamed_20

Genes (939): FCMR SMC4 PLTP LCP1 NSG2 IFITM2 PLAAT3 H1-2 MT1G SDF2L1 EREG MT-CO1 NR2F2 FCGR3A GPX1 LSP1 FCRLA IBSP S100B MZB1 CTSS TSPYL2 B4GALNT1 RASD1 HSPA5 VIM NNAT PSAP PLP2 VSIG4 SELL ADM MGST1 FTL HLA-E CEBPB OS9 NCOR2 CXCL12 PODXL PTN CNDP1 IGFBP5 ETV1 HSPA1B NRCAM ATP1B1 ACSL4 CXCR3 FRZB S100A6 BGN ENPP2 SCRG1 FTH1 TNFRSF1B NRN1 TNFRSF13C MDM2 H4C3 BAG3 ALOX5AP BAALC NUP107 BHLHE41 NAMPT NIPSNAP2 COL4A1 SELENOP CCL3 XCL1 ITGB1 MAD2L1 CD79A FXYD6 MS4A7 CD7 TPD52 BACE2 CD34 NMB FBLN2 GIMAP4 NR4A1 PKIB NABP1 HMGN2 CCNB1 DNASE1L3 METRN IGFBP4 CD79B IER3 BNIP3 MT-ATP6 CTSC CCL2 MT-ATP8 WIF1 AIF1 UBE2C CHCHD7 CCL22 TNC TMSB15A CSRP1 CLEC2B GRIA2 PCNA REL CD44 SEC61G EFEMP1 CKB KIF2A BTK HLA-DPB1 GAPDH CSRP2 LMO2 FPR1 TXNIP HSPG2 MYL9 ICOS CPE S100A1 LAMP3 DLL3 ZFP36L2 C3 KLRF1 PTPN6 SCG2 MT-ND4 COL4A2 SCD5 SORL1 IL1B LGALS3 GPNMB CD27 GMPR GIMAP7 PPP1R14A ID1 FN1 VMO1 CD93 HPGD SERPINF1 EAF2 ESAM IFNGR1 CA12 ARL6IP1 COLEC12 ALDH1A1 SERPINA3 GJA1 NCAM1 GBP2 TMEM130 TPM4 PHYHIPL GATM ID3 LHFPL3 XCL2 CD37 POU2AF1 DNAJB1 CLU BANK1 CYFIP1 MRC1 RETN CD83 SPON2 FCGBP CD3E PTTG1 EFHD1 PNRC1 CTSZ MT1M TUBB2A RNASE6 KLRB1 BIRC5 IL7R IGFBP3 RGS5 NR4A2 ID4 TPD52L1 MSMO1 CFL2 H2AZ1 CEMIP COXFA4L3 ALOX5 MATK CCND2 CCL3L3 SCD LTF CD247 C1QB TMEM176B HSPD1 APLP1 CFD CHCHD2 NOVA1 SPRY1 CLDND1 SMPD3 SERPINE2 MS4A2 LAG3 IFI6 EDN1 ENO2 SPARC PIMREG CSF2RA CFH NSG1 TUBB COL5A2 LY86 PLP1 SLN BATF EGFR TPSB2 MYO1B IL1RN LYZ HES6 PDLIM1 MYL12A HBA2 TUBB6 GATA2 SOD2 MTSS1 AREG KLF4 LARP6 TPSAB1 NNMT S100A9 EVI2B DEPP1 TMIGD2 HBB SDC2 SLC1A2 PGF CCDC80 CA10 VWF CCL20 ACTA2 COL6A1 PHLDA1 LAPTM4B GMFG PMP2 FABP5 HMOX1 AQP1 MS4A4A HLA-DRB5 CD82 BIN1 HILPDA TPM1 LY96 STXBP2 NDRG1 PDZD2 KPNA2 DNER SPINK8 SDC3 RGS13 DTNA MAFB DDIT4 CXCL8 C1QA S100A16 ARHGDIB PPP1R15A PLAC8 TSC22D3 TYMS CAV1 ADGRL4 TP53INP1 LAPTM5 SPI1 PLIN2 ALDOC THY1 WDFY4 EGR1 MKI67 LILRA4 CMC1 MEST AKAP12 COMMD3 PLAAT4 ABCA2 LMNA CAMK2B HMGB2 TACSTD2 CA2 FOXP1 JCHAIN GAS6 RGS1 SCN2A DERL3 CARD16 HK2 CD163 SLPI TM4SF1 GZMM RGS2 UACA HOPX RNF213 IL3RA JUN SUMF2 GZMB COXFA4L2 CSF1R CCL19 FABP7 PCLAF ISG20 VOPP1 MAP1B TENT5C PRSS23 CTLA4 CD24 COTL1 CCND1 GLRX FCGR2A SPINT2 CD69 HLA-DQB1 MT-CYB DCX MT-ND1 STAB1 TUBB2B PLXND1 NUSAP1 CHI3L1 TPM2 CNTN2 SOX4 CLDN11 PTPRC UCHL1 SCIN DBI RBP1 TNFAIP8 EDNRA S100A8 SERPINB1 RNASE1 APOC2 IGFBP6 SOX11 SLC6A1 SAMHD1 NR4A3 GPRC5B DPP6 CYFIP2 NFKBIA GPR17 NID1 FCN1 CDKN3 ATCAY CD68 FOXP3 MMP9 DKK3 PHACTR1 IFITM1 UBE2T TRAF1 APLN S1PR3 RGS10 TUBA1B LST1 TNR AGT MOBP PMAIP1 RIPOR2 RHOB NET1 NKG7 SHD CNTNAP2 CCL5 COL1A2 TTLL7 CENPF TIMP1 DSEL MT2A CDK4 SLC35F1 SPARCL1 ATP1A2 SPIB IVNS1ABP OMG S100A11 NREP COL6A3 LGALS1 CRIP1 GAD2 SLAMF7 SEMA5A TMSB4X GZMK MEGF11 SLC38A5 IL4I1 JUND NCF2 CKS2 KLF13 OLR1 RTN1 SLAIN1 LGMN TNFAIP3 CCK GRAMD2B RCAN2 RHEX IL33R SLC44A1 CNP MGP PTPRZ1 TNFSF10 SPOCK2 CPA3 CSTA KLRC1 COL1A1 NDRG4 ATP1B2 GPM6B CXCR4 SRGN C1R EPAS1 SCG3 KLF6 HLA-DRB1 DLX5 PLAUR TMEM158 CDK1 MS4A1 TYMP ACAP1 LOXL2 SPP1 ERMN C1QC CXCL3 JAML GNLY FBP1 HSP90AA1 HCST NAP1L3 FILIP1L EPSTI1 ELAVL4 CD55 S100A4 UGCG HSPA1A RAMP1 PDK1 IL2RB CXCL14 ITM2C SH3BGRL3 ARL4C PECAM1 SFRP4 CCT6A CD52 SAMSN1 FCGR1A MBP SELENOM SLC11A1 TF APP CTSW CCL4 PTPRCAP SLC7A5 TYROBP LHFPL6 TUBB4A NCF1 APOC1 OLFML3 CD8B CYSTM1 VAMP8 BEX1 CRMP1 FCER1G CTSK ADGRV1 FOLR2 PLEKHB1 MT-CO3 JUNB ZNF462 OLIG2 MCAM PLLP C1orf54 MAP2 SVIP SLC16A3 DPYSL3 UBE2S MNDA PLOD2 HIP1R LITAF RNASET2 HLA-DMA DAB2 CORO1A PBK TMEM176A TGFBI PLEK FCGRT F13A1 MT3 FEZ1 OCIAD2 CCDC3 IFITM3 MAOB CPVL MAL PLPP3 RAMP2 TCIM LAMA4 MFSD2A CD9 IRF4 CYBA DUSP4 EBI3 CALD1 FGFBP2 CALB2 BLK SLC39A10 TSFM LY6E PFN2 CLEC5A APOD TUBA1C CLDN10 STK17B ANGPTL4 HLA-DQA2 RPS4Y1 SPOCK1 MEF2C CTSL CHI3L2 KRT86 ID2 LCK FAM107A TMIGD3 CYTIP HLA-DRA CAMK2N1 AHCYL1 CHGB TMEM144 SEL1L3 PDGFRA SLC1A3 RGS16 GPR34 PMP22 CD2 IGSF6 GNG11 PIP4K2A KIT PCOLCE SLC18A2 NKAIN4 SULF2 PLXDC1 POU2F2 DAPP1 DCN CX3CR1 PIM3 BCL2A1 G0S2 TSC22D4 SNX22 CCR7 NDRG2 ANPEP TAGLN3 OLIG1 C12orf75 GSN ANLN TIMP3 C7 DUSP1 TOP2A SLC2A1 SQSTM1 MGLL IRF8 HTRA1 CHL1 EVI2A PCSK1N FCGR2B MT1X ISG15 PLVAP OLFM1 CLIC3 SYNPR MT1E MAG CDKN2C S100A12 LUM TNFRSF18 CLNK NOTCH3 MDFIC TPX2 CCDC186 CD4 ARHGAP24 RASGEF1B IL32 CD1C HSPA6 SMOC1 MMP14 MFGE8 GPSM3 ZFP36L1 MARCKSL1 BCAN QDPR CH25H PRF1 CAPG MPEG1 SAT1 TUBA1A LIMD2 GZMH RPH3A BIN2 SEPTIN4 HLA-B HES4 CSTB CTSB STMN2 ITM2A VEGFA COL6A2 NTRK2 CST3 IGFBP2 CD14 CD38 CSPG4 F3 GRAP2 GPR37L1 SLC22A17 C1orf162 MT-CO2 A2M IDO1 XBP1 CNN3 MMP2 GFAP FSTL1 ERO1A RAC2 SERPINA1 EPN2 NPC2 LAT ANGPT2 COL5A1 IRF7 RGCC STMN1 NHERF2 HERPUD1 BCL11A RND2 CTSH CD3G PDGFRB H2AX TSPAN13 HLA-DQA1 CCN1 CREM GPR183 GRN HLA-DMB SRARP COL3A1 B2M HSPB1 PCLO SERPING1 TUBB4B ADGRF5 SLC15A4 SERPINH1 IL2RA UPP1 ICAM3 VWA5A CTSD FXYD5 PIM2 ESM1 FBLN1 HLA-C TM4SF18 THBS1 EDIL3 CYP1B1 MARCHF9 ZNF683 APOBEC3G MDK SLC25A18 POSTN TSPAN7 HIGD1B IL2RG IFI27 CAVIN2 VWA1 TUBA4A TCF4 SCG5 FOSB GAS1 EGFL7 CCND3 GJB6 ETNPPL SLC2A3 CLDN5 CXCL2 SPTBN1 ISLR EMILIN1 INSR ZFP36 NUCB2 NUPR1 IFNG SLC45A3 CD3D PTPRE PTGDS GADD45A CLEC14A CST7 C11orf96 TSC22D1 IGFBP7 FOS DDIT3 ABCG2 UCP2 AQP4 KLK6 SLCO2B1 HSPH1 HPGDS LAMP5 HDC LTC4S ADIRF STMN4 DNAJB9 LHPP SYT1 METTL1 CCL4L2 TSPAN31 KIF1A LAMC1 KLRD1 KRT81 GAD1 CLEC9A SYNGR2 CRYAB DUSP6 APOE SHTN1 GAP43 SNAP25 MS4A6A HAMP COL18A1 MT-ND3 TTYH1 CCN2 ANXA2 TIGIT HLA-DPA1 CD74 COBLL1 RELN MGAT1 VCAN NKX6-2 CALHM6 APOLD1 DUSP2 MCM7 FLT1 FCER1A SGK1 MYH9 THBD SERPINE1 EFHD2 TNFRSF4 TNFRSF13B APCDD1 BTG1 MDM4 GZMA TFPI2 CLEC10A CXCL9 IFI44L CD8A BHLHE40 ATF3 SLC20A1 MARCO LTB ITGA1 C1S ANXA1 TAP1 SYNGR3 ENG MOG NFIB STC1 CD48 PRKCB CCDC34 S100A10 KLF2 BASP1 CDKN2A PTCRA TAGLN TREM2 PLD4 LGALS2 AMER2 MAP1A RND3 GADD45G FGL2 HVCN1 GPM6A LILRB4 MLLT11 BIRC3 CEBPD FAIM2 BST2 FCRL5 GLUL
Column: noaf113_suppl_supplementary_tables_s1-s5.xlsx-S4-Unnamed_27

Genes (380): MARCO SEMA6A EPHA4 GFAP LGR5 CSF1R MCAM TGFBI SOX8 CD74 CALCRL ITGA10 FCER1G EMX2 GJA1 HAPLN1 ELMOD1 BMP10 LEF1 CH25H CD7 JAG1 NR2F2 NTRK2 HSPH1 TWIST1 ID3 WNT2 SLC4A4 MARCKSL1 GDF10 FABP3 ROBO2 GZMK SOX5 CASZ1 ENPP1 FGFBP2 CNTNAP2 OLIG2 CRIM1 BMPER ADAMTS19 CD247 TSPAN8 CTSS BATF NR4A3 CTLA4 CX3CR1 JPT1 RGCC NTRK3 NELL2 WNT4 OSR1 LAMA2 ADGRG6 CNR1 FLT1 AQP4 CCBE1 FN1 BHLHE41 SLC6A12 DCN GATA2 CCDC102B PLXND1 ID2 S100A6 S100A10 SPP1 MEF2C IL18 NOTCH2 DERL3 CCL5 SPARC EGFR TBX5 BNC2 HSPB1 SLC1A2 GABRB2 ANGPTL4 COL2A1 GPR34 ISL1 PITX2 NKX2-5 LEPR HEY2 HK2 CCL20 PTPRZ1 IRX1 FREM2 TBX1 INSR ANGPT1 FBLN5 FABP4 XIRP2 TTYH1 ID4 ENO2 PDGFRB ENPP2 PTGDS NRCAM HAMP ADM FZD10 PXDNL MYL9 BANK1 TLR4 LIMCH1 SCX HOXA3 KCNJ3 ALDH1A2 IFIT1 IFI6 HLA-DQA1 PLP1 MBP PLXNA4 PLVAP ISG15 VEGFA ETNPPL MYH11 CD8A PRDM16 FOXC1 LYVE1 HSPG2 FXYD6 GATM COL4A1 IRX5 ITLN1 TAGLN SLC7A5 GZMA CACNA1D CD3G SEMA3D ADAMTS8 C1QC PCDH7 CDH11 XPO4 HCN1 CD3E KDR PTN NFATC1 LRRN3 FCER1A OSMR TMIGD3 SDC3 RELN TMEM144 TMEM132C BMP6 APOD TMEM119 SLC38A11 GPM6A GAP43 BRINP3 CLU PCNA SEMA3A NSG1 PECAM1 ASPN COLEC12 LIFR SEMA3F CSRP3 APCDD1 TM4SF1 THSD7A SHOX2 TNC HCN4 COL26A1 COL1A1 IGFBP5 NPPA MPZ CLEC9A NFKBIA IL1B NAMPT SOX6 SEMA5B TBX18 HILPDA TXNIP TENM3 SLC4A10 GPR158 PGF CD9 TBX20 BMP5 COL6A2 HOPX PAX6 HSPB7 ITGB1 NRP1 ITGA4 ALDH1A1 LDB2 TSHZ2 IL2RA ID1 BCAN SH3BGRL3 HAND2 GRIA2 FZD4 ARHGAP29 TBX3 CCNB1 MMP14 PRDX1 TENM4 PRRX1 UPK3B MIF SLN KLF2 KISS1 SEMA3E IRX3 SAT1 AXL SPON1 SOX10 TNF OSM PDGFRA GJA5 PROS1 SCN7A RCAN1 S100B EDIL3 CHRNA3 MEOX1 MYL2 TF NOTCH1 EPN2 BMP2 PTPRB SEMA3B STMN2 JAML VWF CENPF TIGIT CXCL8 CD163 ROBO1 PPFIBP1 LDHA CKB ACTA2 MEIS1 PENK VIM GNLY CALD1 STAB1 JCHAIN IL1RN SALL3 RCAN2 RSPO3 TCAP CLDN6 MT3 NKG7 WNT5A ABCB1 GATA5 MZB1 PLA2G5 SOX9 IRX2 NOTCH3 MYOZ2 TENM2 MKI67 PPDPF BMP4 DNAJB1 ABCA1 CD52 CACNA1G PTHLH ANKRD1 S100A9 MS4A1 MEOX2 CHI3L1 WNT9B FOSL2 PRDM6 MYH6 SLIT2 CACNA2D2 TCF21 LYZ HAND1 TNR LSP1 SEMA3C MEIS2 SNAP25 NPC2 JAG2 MASP1 CACNA2D3 FTL LGALS3 FPR2 CTSV VCAN GATA6 NES STXBP1 CCL2 DLGAP1 SLC12A2 IGFBP2 COL6A1 S100A8 CORIN RNASE1 CCNA1 PXDN OLIG1 SOX4 CLDN5 RHOB NDRG1 ETV1 CAP2 APOE PLK2 POSTN CA9 TBX2 IL33R SFRP4 IGFBP7 EGFL7 IER3 GATA4 EMP3 ANGPTL2 NTN1 ANXA1 ZNF385B NECTIN3 HES1 THY1 NR2F1 P2RY12 ERO1A
Column: noaf113_suppl_supplementary_tables_s1-s5.xlsx-S6-Gene

Paper: PMC12526130 (part 2 of 2)
